Gene lists read by software from the paper's tables and supplementary files (Rummagene). Names were converted to human gene symbols, whatever the organism studied; row order is not kept.

Genes (15): NOS2, MUC1, MMP3, CLCA4, ITLN1, CXCL9, S100A9, GPX2, LCN2, TIMP1, CXCL8, IGFBP5, IFITM2, MXRA5, IFITM3
Column: 441_2018_Article_2860.nxml--Gene_symbol
Caption: Microarray gene expression analysis of pinch biopsies from terminal ileum showed that LCN**2**  List of the 15 most upregulated among 1820 significantly differentially expressed genes in inflamed ileal biopsies vs healthy controls. N = 6 in each group. FC fold change vs controlMUC1LCN2MMP3CLCA4CXCL9NOS2IGFBP5TIMP1IFITM3IFITM2ITLN1IL8S100A9MXRA5GPX2

Paper: PMC6209058
